Paper: PMC5886540
Gene lists read by software from the paper's tables and supplementary files (Rummagene). Names were converted to human gene symbols, whatever the organism studied; row order is not kept.

Column: pone.0195334.s011.xlsx-Sheet1-Functional_elements
Caption: this module. The complete list of CNVs detected on Chr 1 is given in **S6 Table**  List of CNVs identified in Chr 1 of NA12878 using iCopyDAV and their annotations (SD- segmental duplications, LINE- Long Interspersed Nuclear Elements, LTR- Long Terminal Repeat Retrotransposons, ‘*’—ClinVar, ‘†’–DECIPHER Haploinsufficiency score (0–25% HI score, reported for copy loss), ‘Ψ’–ExAC genic intolerance (score > 0, reported for copy loss), DBC- Ductal Breast Carcinoma).(XLSX)  Click here for additional data file
Genes (36): A3GALT2 ADGRL2 C1QTNF12 CR1 CYP4Z1 DDAH1 ERI3 GBP3 GLIS1 GPA33 HFM1 HHAT KCNN3 MMEL1 MRPS14 MSH4 NBPF1 NBPF10 NBPF20 NGF NR1I3 OR2T10 OR2T11 OR2T34 OR2T35 PDIK1L PLPP3 POGZ SLC1A7 SLC25A24 ST3GAL3 VANGL1 VAV3 WDR47 XPR1 ZNF678
